Paper: PMC11432284
Source: Rummagene, which extracts columns of genes from supplementary tables. Genes are given as human symbols even where the study used another organism, and not in the table's order.

Column: ijms-25-10161.nxml-Table_1-Hub_Gene
Genes (11): BCL2, IL10, IL1B, IL6, LEP, NOS3, PTGS2, STAT3, TNF, TP53, VEGFA
